Paper: PMC8230762
Source: Rummagene, which extracts columns of genes from supplementary tables. Genes are given as human symbols even where the study used another organism, and not in the table's order.

Column: cancers-13-02930.nxml--Regulator_of_RAD51
Caption: have been recently proposed to regulate specifically the expression of DNA damage response genes (**Table 1**)  Regulators of RAD51 at the transcriptional and post-translational levels. Abbreviation: RNA polymerase II (RNA pol II)CDK12/CDK13E2F1E2F4E2F7FOXM1EGR1P53BRD4CHD4PLK1CK2CHK1UCHL3FBH1FBX05RFWD3RAD51CRAD51BRAD51DXRCC1XRCC2SWSAP1PARIBLM
Genes (21): SWSAP1, UCHL3, E2F7, RFWD3, XRCC2, RAD51C, FOXM1, RAD51D, RAD51B, E2F4, XRCC1, FBH1, BRD4, EGR1, TP53, CHD4, PARPBP, CHEK1, BLM, PLK1, E2F1
